Source: Rummagene, which extracts columns of genes from supplementary tables. Genes are given as human symbols even where the study used another organism, and not in the table's order.

Genes (115): AIM2, ALK, APP, ATRX, AXL, BACH2, BAK1, BAX, BCL2, BCL2L11, BNIP3, BRAF, CASP1, CASP3, CASP4, CASP5, CASP6, CASP8, CASP9, CD40, CDKN2A, CFLAR, CHMP2A, CHMP2B, CHMP3, CHMP4A, CHMP4B, CHMP4C, CHMP6, CHMP7, CYCS, CYLD, DIABLO, DNMT1, EGFR, ELANE, FADD, FAS, FASLG, FLT3, GATA3, GPX4, GSDMA, GSDMB, GSDMC, GSDMD, GZMA, GZMB, HAT1, HDAC9, HMGB1, HSP90AA1, HSPA4, ID1, IDH1, IDH2, IL18, IL1A, IL1B, IL6, IPMK, IRF1, IRF2, ITPK1, KLF9, LEF1, MAP3K7, MAPK8, MLKL, MPG, MYC, MYCN, NLRC4, NLRP1, NLRP2, NLRP3, NLRP6, NLRP7, NOD1, NOD2, OTULIN, PANX1, PLCG1, PLK1, PRKACA, PYCARD, RIGI, RIPK1, RIPK3, RNF31, SCAF11, SIRT1, SIRT2, SIRT3, SLC39A7, SPATA2, SQSTM1, STAT3, STUB1, TARDBP, TERT, TIRAP, TLR3, TNF, TNFRSF1A, TNFRSF1B, TNFRSF21, TNFSF10, TP53, TP63, TRAF2, TRIM11, TSC1, USP22, ZBP1
Column: DataSheet_2.xlsx-Table_S2-Unnamed_1
Caption: robust multiarray average (RMA) approach. The baseline characteristics of all patients were available in **Table S1**  Click here for additional data file

Genes (767): ABAT, ABCA1, ABCB1, ABCD1, ABHD3, ABTB1, ACADM, ACAP1, ACP5, ACTG1, ACTN4, ACTR3, ADA2, ADAM12, ADAM28, ADAM8, ADAMTS12, ADAMTS3, ADCY9, ADGRE1, ADGRE3, ADRM1, AHCYL1, AHCYL2, AHNAK, AHSA1, AICDA, AIF1, AIM2, AKNA, AKR7A3, AKT3, ALCAM, ALDH1A2, ALDH3A2, ALDH9A1, ALOX15, AMPD2, AMT, ANK1, ANKRD22, ANXA5, APOBEC3A, APOL3, AQP3, AQP9, ARHGAP10, ARHGAP15, ARHGAP25, ARL1, ASB2, ASGR1, ASGR2, ATIC, ATM, ATP10D, ATP5F1A, ATP5F1B, ATP5MG, ATP6V1A, ATP6V1B2, AXL, B3GALNT1, B3GALT2, B3GAT1, BACH2, BASP1, BBS12, BCL11B, BCL2, BCL2L1, BCL6, BIRC3, BIRC5, BLK, BMI1, BRIP1, BST1, BST2, BTN2A2, BTN3A2, BTNL8, BZW2, C1GALT1C1, C1QB, C1QC, C1orf162, C1orf54, C2CD4A, C2CD4B, C3AR1, C5AR2, C5orf15, CA2, CALD1, CAMTA1, CAPG, CAPZA1, CARD8, CASP3, CASP5, CASQ1, CAVIN2, CBX6, CCDC88A, CCL1, CCL13, CCL14, CCL18, CCL20, CCL21, CCL23, CCL26, CCL3L1, CCL3L3, CCL4, CCL5, CCNA1, CCNA2, CCNB1, CCR2, CCR5, CCR7, CCR9, CCT6B, CD101, CD109, CD14, CD151, CD160, CD180, CD19, CD1D, CD2, CD200, CD207, CD209, CD22, CD27, CD300E, CD300LB, CD300LF, CD302, CD33, CD36, CD37, CD38, CD3D, CD3E, CD3G, CD4, CD40, CD47, CD48, CD52, CD53, CD55, CD59, CD6, CD63, CD68, CD69, CD7, CD70, CD72, CD79B, CD83, CD84, CD86, CD8A, CD96, CDA, CDC25C, CDC5L, CDC7, CDH2, CDH3, CDHR1, CDK5, CDK5R1, CDKN3, CEACAM3, CEACAM8, CEBPA, CENPF, CETN3, CFHR3, CFL1, CFLAR, CFP, CHRM3, CHST12, CHST15, CLCN5, CLEC10A, CLEC17A, CLEC1A, CLEC4A, CLEC4C, CLEC5A, CLEC7A, CLEC9A, CLIC2, CLIC3, CLTB, CMA1, CMKLR1, CNPY3, CNPY4, CNR1, CNR2, COL23A1, COL4A1, COL4A4, COL5A3, COX7A2L, CPA3, CPM, CR2, CREB1, CREB3L4, CREB5, CRTAM, CRTC2, CRTC3, CRYBB1, CSE1L, CSF1, CSF1R, CSF2, CSF2RA, CSF3R, CSNK2A2, CSRP2, CSTA, CSTB, CTBS, CTPS1, CTSD, CTSG, CTSS, CTSZ, CXCL1, CXCR1, CXCR2, CXCR4, CXCR6, CYBB, CYLD, CYP27A1, CYP27B1, CYRIA, CYTH1, DAB1, DAB2, DACH1, DAPK1, DAPK2, DAPP1, DARS1, DAXX, DAZAP2, DBNL, DCAF12, DDX17, DDX55, DEPDC5, DGKH, DHFR, DLC1, DLEU7, DLL4, DNAJC12, DOC2B, DOCK9, DPP4, DPYD, DRC2, DUSP14, DUSP2, DUSP6, DYNLL1, DYRK2, EGR3, EIF1, EIF3M, EIF4A1, ELMO2, ELMOD3, EMP1, EMP3, ENC1, ENG, ENPP1, ENTPD5, ERBB3, ESCO2, ETS1, EVI5, EXO1, EXOC6, EXOSC9, EZH2, F11R, F12, F13A1, FABP1, FABP5, FADD, FASLG, FBXO30, FCAR, FCER1A, FCER1G, FCGR1A, FCGR2A, FCGR2B, FCGR2C, FCGR3A, FCGR3B, FCN1, FCRL1, FCRL2, FCRL3, FCRL4, FCRL5, FCRL6, FCRLA, FERMT3, FES, FFAR2, FGF18, FGF2, FGF7, FKBP4, FLT3LG, FN1, FOSB, FOSL1, FOXP3, FPR1, FPR2, FRAT2, FRMD4A, FST, FSTL1, FTL, FUCA1, FURIN, FUT4, FUT5, FYN, FZD2, FZR1, GAB3, GABARAP, GASK1B, GATA2, GATA3, GATM, GBP3, GDE1, GEMIN6, GFPT2, GIPR, GLIPR1, GLS2, GLUD1, GM2A, GMPR, GNAI1, GNG7, GNLY, GPR137B, GPR18, GPR183, GPR25, GPR27, GPR65, GPRC5C, GPSM3, GPT2, GPX1, GRB2, GREM2, GRIN1, GSS, GSTA4, GUSB, GZMA, GZMH, GZMK, GZMM, HAL, HAPLN3, HAVCR1, HDAC9, HDC, HDGFL2, HELLS, HEY1, HIGD1A, HIVEP2, HK3, HLA-DMB, HLA-DOB, HLA-DPA1, HLA-DPB1, HLA-DQA1, HLA-DQA2, HLA-E, HNMT, HOXA1, HRH1, HS2ST1, HS3ST1, HSD11B1, HSPA4, HSPA6, HSPB6, HTR2B, HUNK, HVCN1, IARS1, ICAM2, ICAM3, IDH3A, IFI16, IFITM2, IFT80, IGF1, IGF2, IGFBP5, IGSF6, IKZF1, IL10RB, IL12A, IL17A, IL17C, IL17F, IL17RA, IL17RC, IL17RE, IL18BP, IL1RN, IL21R, IL23A, IL26, IL2RB, IL32, IL34, IL3RA, IL4R, IL5RA, ILDR1, INKA2, INPP5F, IRAG2, IRF1, ISM2, ITGA2B, ITGA4, ITGA9, ITGAL, ITGAM, ITGB1, ITGB2, ITGB4, ITIH2, ITK, IVNS1ABP, KANK2, KDM4C, KIF11, KIR2DL1, KIR2DL2, KIR2DL3, KIR2DS1, KIR2DS2, KIR2DS4, KIR2DS5, KIR3DL1, KIR3DL2, KIRREL3, KLF5, KLHL21, KLHL7, KLRC1, KLRF1, KLRG1, KNTC1, KRT23, KRT80, KRT86, L1CAM, LAIR2, LAMC1, LAMP2, LAMP3, LCK, LCORL, LDB3, LGALS1, LGMN, LILRA5, LILRB5, LIME1, LIPA, LMNB1, LONRF3, LRP1, LRRC32, LRRC42, LSP1, LST1, LTC4S, LTK, MAGED1, MAK, MAN1B1, MAPK7, MARCKSL1, MARCO, MBP, MC5R, MDH1, METRNL, METTL21A, MFAP3L, MGAM, MICA, MICAL3, MICB, MINPP1, MLST8, MMD, MMP12, MMP15, MMP25, MNDA, MOCOS, MPL, MPZL1, MRC1, MS4A1, MS4A2, MS4A6A, MSRB1, MYC, MYL6B, NAA16, NCAM1, NCF1, NCOA4, NCR1, NCR2, NDUFB9, NEFL, NFATC2IP, NFKBIA, NIBAN3, NKG7, NME8, NOL11, NOS2, NOTCH3, NPL, NR4A3, NRP1, NRP2, NTRK1, NUCB2, NUF2, OFD1, OGT, OSBPL1A, P2RX5, P2RY10, P2RY14, PARVG, PDCD1, PDCD1LG2, PDCD6, PDE4B, PDE6C, PDGFRL, PDIA4, PDPN, PELO, PGGHG, PHLDA1, PHRF1, PIK3IP1, PILRA, PKD2L2, PKM, PLA2G4A, PLAU, PLEK, PNOC, PNPLA6, PORCN, PQBP1, PRC1, PRDX1, PROK2, PRSS23, PSAP, PSAT1, PSMC4, PTGDR2, PTGER2, PTGES2, PTGIR, PTGS1, PTGS2, PTRH2, RAB1A, RAB27B, RAB38, RAE1, RAET1E, RALB, RARA, RBMS3, RCSD1, RDX, REPS1, RETNLB, RETREG1, RGS1, RGS16, RHOA, RNASE2, RNASE3, RNF125, RNF128, RNF141, RPL37A, RPS24, RPS7, RPS9, RRAGD, RRP12, RTKN2, RUBCN, RUNX2, RYR1, S100A12, S100A4, S100A8, S100A9, SAMSN1, SAV1, SCG2, SDCBP, SEC14L1, SELE, SELL, SELP, SERTAD2, SETD7, SFXN3, SH2D6, SH3KBP1, SIGLEC1, SIGLEC10, SIGLEC14, SIGLEC5, SIGLEC6, SIGLEC7, SIGLEC8, SIGLEC9, SIK1, SIRPA, SIRPG, SIT1, SKAP1, SLA, SLAMF9, SLC15A3, SLC18A2, SLC25A37, SLC35B3, SLC6A4, SLC7A7, SMAD4, SMCO4, SNURF, SORL1, SOX5, SP100, SPCS3, SPIB, SPP1, SRA1, ST3GAL6, ST8SIA4, STAB1, STAC, STAP1, STAT5A, STAT5B, STEAP4, STX4, SYNM, TACSTD2, TAGAP, TAL1, TBX21, TCL1A, TEX264, TFEC, THBD, THUMPD2, TIGIT, TIMM13, TIPIN, TLR8, TLR9, TMBIM6, TMED2, TMPRSS3, TNFAIP2, TNFRSF10C, TNFRSF11A, TNFRSF17, TNFRSF1A, TNFRSF6B, TNFSF14, TNIP2, TOGARAM2, TOX4, TPK1, TRADD, TRAF1, TRAF3IP2, TRAT1, TREM1, TREM2, TREML1, TREML4, TRIB2, TSLP, TXNIP, TYRO3, UBA52, UBASH3A, UBD, ULBP1, UPK3A, UPP1, UQCRB, USP9Y, VCAM1, VIM, VNN1, VNN2, WIPF1, WNT5B, XPO6, XRCC6, YBX2, ZAP70, ZCCHC2, ZCRB1, ZEB2
Column: DataSheet_2.xlsx-Table_S3-Table_S3_The_gene_sets_for_marking_28_immune_cell_types
Caption: robust multiarray average (RMA) approach. The baseline characteristics of all patients were available in **Table S1**  Click here for additional data file

Paper: PMC9363630
